Source: Rummagene, which extracts columns of genes from supplementary tables. Genes are given as human symbols even where the study used another organism, and not in the table's order.

Genes (88): EPAS1, FOXO4, GATA3, GLI2, JUN, WT1, CDX2, HSF1, SMAD3, USF2, CEBPA, RARA, LEF1, STAT2, ETS1, TFDP1, KLF4, MYCN, STAT5B, FOXP1, BACH1, ATF6, NFE2L2, E2F2, RELB, TCF7L2, RUNX1, TP53, SMAD4, NFKB1, SP1, FOXO1, ZNF263, VDR, SP3, NFKB2, PPARG, STAT3, ETS2, ATF1, JUND, TCF3, AR, FOXM1, FOXO3, SREBF2, PRDM14, CTCF, TFAP2A, ESR1, HNF4A, GATA2, ELK1, ESR2, FOXA1, ZBTB33, CEBPB, ATF2, MYC, SREBF1, USF1, RELA, E2F3, HNF1A, IRF1, FOS, EGR1, FOXL2, HIF1A, POU2F1, SPI1, STAT5A, E2F1, ERG, CREB1, PPARA, STAT1, NFIC, MITF, TFAP2C, REL, MYB, TP63, RUNX3, STAT4, E2F4, TAL1, YY1
Column: Table6.xlsx-Table_6A-Unnamed_2

Genes (13): SPI1, ATF2, PPARA, ESR1, CEBPA, EGR1, STAT1, NFKB1, JUN, RELA, BACH1, HNF4A, CREB1
Column: Table6.xlsx-Table_6B-Table_6B_TF_regulons_significantly_enriched_FDR_q_0_25_in_more_than_one_tissue

Paper: PMC13812959
